Paper: PMC8078165
Source: Rummagene, which extracts columns of genes from supplementary tables. Genes are given as human symbols even where the study used another organism, and not in the table's order.

Column: ijms-22-03331.nxml--Gene_Symbol
Caption: ratio = 8.8089. The upregulated genes related to the HIF1α pathway are listed in **Table 1**  Genes upregulated in N-HLFs following culture on IPF-CM related to HIF1α signaling pathway (KEGG)SLC2A1ENO2IGF1REIF4EBP1TFRCVEGFAGAPDHSERPINE1TIMP1FLT1
Genes (10): SERPINE1 ENO2 TFRC EIF4EBP1 GAPDH VEGFA FLT1 SLC2A1 TIMP1 IGF1R
